Source: Rummagene, which extracts columns of genes from supplementary tables. Genes are given as human symbols even where the study used another organism, and not in the table's order.

Genes (13): GABRR1, BMPR1A, ACACB, NAALADL1, AGXT, ZNG1F, ANKRD20A1, GNPTAB, DHRS11, ZKSCAN4, CTC1, KCNS2, TPTE
Column: 12885_2025_14865_MOESM1_ESM.xlsx-Sheet1-Unnamed_2

Genes (131): RADIL, GATA2, PARD6G, IRAK1BP1, GRIA2, DOCK1, MKLN1, OXER1, SMG6, GLI3, MTUS1, C2, MAST2, LILRB3, SMCHD1, ITPA, MUC16, ULK1, IL11, SPACA6, TCHH, REEP1, ZNF658, PRAG1, ADRB2, COA8, DMD, NUB1, TIE1, GPAM, LGALS3BP, LIMD2, HOXD3, NPDC1, INTS1, NOLC1, TRDMT1, NPEPPS, BCLAF1, SLC2A4RG, CYP3A4, C16orf95, RAI1, CIMAP1A, POTEG, SZT2, FSIP2, MYL6, TCEAL4, POTED, EPPK1, SLC36A1, PPP2R3B, FOSL2, LIAT1, TRPM1, ZNF845, FBXO34, RFX5, AQP7, PDE4DIP, DENND4B, ANKMY1, SIGLEC15, NBPF9, TRPM3, KRT2, AMZ1, ZSCAN25, HNRNPR, LDHA, C22orf42, PKHD1, SLCO6A1, KRT40, CEL, CRB2, ZNG1F, SLC10A1, NPY4R, OSBPL1A, CNOT4, MKI67, PIEZO1, F2RL1, PYDC2, TESK1, ICOSLG, TGS1, ZNF552, SLC44A1, PRIMPOL, TNXB, ATG9B, MDN1, GSE1, KIR2DL1, RNF213, CFAP57, ABCC1, NUAK2, ARMC10, AGAP5, SPTB, CAMSAP1, NPC1, CKAP2L, KRT10, TYK2, HRNR, MYO18B, PNCK, DEFB132, PLOD1, TTLL2, PSTPIP1, DHCR7, GRHL3, ANO6, MND1, SCAND1, POTEF, UFL1, RNASEL, APCDD1L, ULK4, KRT34, MYCBP2, RIOX2, PASK, CNTRL
Column: 12885_2025_14865_MOESM2_ESM.xlsx-CRC_III_6_HNPCC20-Unnamed_2

Genes (117): PCDHB4, TESK1, MND1, NOLC1, SZT2, IL11, SMCHD1, CNTRL, LDHA, REEP1, MYCBP2, GATA2, RNF213, PLOD1, TCHH, ANO6, RFX5, COA8, BCLAF1, POTED, PKHD1, NUB1, ATG9B, DMD, TCEAL4, TRPM3, NPY4R, NBPF9, GLRA2, C2, NUAK2, PRSS1, TIE1, PSTPIP1, IRAK1BP1, ARHGAP22, FSIP2, FOSL2, C16orf95, LGALS3BP, KRT5, SLCO6A1, APC, HNRNPR, OSBPL1A, TMEM131, MTMR1, SPACA6, DHCR7, PDE4DIP, NPEPPS, POTEG, DOCK1, ARMC10, F2RL1, PRIMPOL, CKAP2L, NPDC1, TMEM255A, EPPK1, CYP3A4, FBXO34, RNASEL, CFAP61, ANKMY1, TTN, LILRB3, CRB2, CAPN6, TGS1, SLC10A1, BAAT, MKI67, LASP1, HAS1, KRT2, ADRB2, GSE1, SLC36A1, SHLD3, SLC44A1, ZNF658, NPC1, ITPA, PLIN1, PNCK, GRIA2, MAST2, C22orf42, GOLGA6L10, PPP2R3B, LRP2, KRT40, MYL6, GPAM, LILRA2, ABCC1, ICOSLG, AQP7, MPDU1, UFL1, ZNF845, OXER1, FANK1, BCO1, POTEH, RIOX2, OR2M3, INTS1, LIMD2, VPS13C, MKLN1, ZNF552, KRT34, EDNRA, APCDD1L, TRDMT1
Column: 12885_2025_14865_MOESM2_ESM.xlsx-Ad_IV_10_HNPCC20-Gene

Genes (99): PCDHGA3, HEYL, FKTN, MRS2, SLC26A6, PCDHGA4, CSPG4, CES2, ZFP37, ADSS2, TMEM132C, RPS6KA3, CTNNB1, FBXO32, COLEC11, KCNA4, SEC16A, CYP1B1, RNASE9, KCND1, NES, ANXA3, FSIP2, USP12, SPRYD3, CEBPE, JADE2, ZNF726, UTP25, FLG, FOXP3, KCNV1, LRRC8A, DNPEP, FOXK2, TRPM8, SPEM1, ZFP36L2, KMT2C, TSGA10IP, NPHS2, TRIM49B, POU2AF3, ZNF331, ANO4, RAB3IP, HMCN1, PLA2G2D, SF3B1, PLPPR3, TOP3B, UNKL, HCFC1, FHIP1B, APC, SEMA5A, CASS4, BNC1, C22orf42, MMD2, PLCG2, SNAP23, EDA2R, TGM4, RGS12, FLYWCH1, USP17L7, FLT4, DZIP3, ASB13, SCN4A, WNT6, RUFY4, EP400, EVC2, FRMPD3, SPTBN2, KCTD19, KRT34, NOM1, PCBP4, GNAS, BMPR1A, CHD8, OTUD4, CDV3, ANKRD24, CDON, LOXHD1, NEURL2, KRAS, BMP5, SLC22A16, MN1, INSL3, MTREX, STAB2, PIK3CG, ZSWIM3
Column: 12885_2025_14865_MOESM2_ESM.xlsx-Ad_X_8_FCCX-U-Gene

Genes (32): KLHL4, GMNN, SPHKAP, PDE10A, ASB3, CNOT4, SLC6A8, VILL, PLK1, LRRC58, PALLD, NFATC2, APC, GPR108, FRY, ATP2A3, ADAMTS2, DPRX, NBPF9, TBX18, PTCD3, MEIOC, POU2AF1, SLITRK2, TENT4B, LAMP1, ARFGAP3, CIC, SLC35E2B, BEND3, IL3RA, DPYSL4
Column: 12885_2025_14865_MOESM2_ESM.xlsx-Ad_X_13_FCCX-V-Gene

Genes (107): SLF1, ACOT9, SEC22A, NKX3-2, IGDCC4, LBP, FHDC1, CD163L1, POLR2A, PBRM1, ASXL3, OLFML1, DSCAM, MYH7B, CFTR, LONRF3, FBXL7, TUBA3D, RAB38, TP53, TRIM4, PELP1, TRPC6, ELAVL2, MUC5AC, RBM5, ZIC4, NOTCH2, KCNMB2, TMEM210, FGD6, COL6A1, LCP2, MOS, DDX21, MARCHF7, OBSCN, AGPAT4, FOXF2, LOXHD1, MYH14, HUWE1, CDH20, FSIP2, DHRS2, DNAJC7, ANKRD36C, PATL1, CHST13, LHX6, MYRFL, NLRP7, APC, BCL9, DOCK4, MAP2K4, PLA2G4C, SIGLEC14, APOA1, PYM1, TM4SF4, NTRK2, SLC5A2, RPGRIP1L, UFM1, MYO18A, OR8D1, RBMXL3, LRRC15, WDFY3, ADGRD2, SVEP1, TBC1D5, UNC13A, RAX, TINAG, OSBP, USP34, ZBTB34, MEX3B, CRACR2B, PCDHB6, AP2B1, PRKDC, ESPL1, LYRM9, MAPK8IP3, GRIK4, NDN, SERHL2, ZMYND8, DEFB119, SEC14L1, OGFR, PCDHB7, TLE3, NRCAM, ELFN2, SPAG16, KRT80, PALM2AKAP2, ZSWIM9, DNAAF3, CACNA1F, SLC6A5, RERE, TMEM132D
Column: 12885_2025_14865_MOESM2_ESM.xlsx-CRC_II_4_FCCX-W-Gene

Genes (81): TRANK1, ADAMTS1, RAD21L1, ST8SIA2, C2CD4D, HDGFL1, EPPK1, PHF19, TEKT5, GPR26, RAB3B, APC, EFCAB6, DZIP1, CUL1, PCDH17, CATSPERT, NEU4, PCDH12, CDH3, CNTN5, MYLK3, SLC18B1, PTPRS, NBL1, ATP6V0A4, ZNF829, U2AF2, DAZAP1, ZNF844, COL7A1, ERBB3, LDLRAD3, ZNF772, PLEKHS1, OR52E8, TTN, KAT5, SYNE2, PIGBOS1, ZNF726, CPXM2, ALG13, ZC3H18, KRAS, COL24A1, SCARA5, WDR97, RNF40, SCNN1D, DMRTB1, FADS3, ADAMTS20, MECP2, ZNF704, DPP6, PAN2, ADAMTS16, CRYBB2, CD163, RORB, PLA2G4E, RBM15B, HUWE1, SLC25A23, PLK3, PDE11A, GIMAP5, ARHGAP22, SERBP1, CFAP61, PEG3, YEATS2, TPCN2, ARFGAP1, SYNE1, SOX9, CEP295, USHBP1, APCDD1L, ACTRT2
Column: 12885_2025_14865_MOESM2_ESM.xlsx-Ad_II_4_FCCX-W-Gene

Genes (69): DACT1, SEMA3E, GRWD1, RNF169, MBNL2, ALDH1L1, P2RX7, MAGEB6, PTPRB, TRIOBP, PARL, COL3A1, SDK2, ARHGAP24, DEF6, FARS2, FAT3, TMPRSS6, TTN, ADAM12, PXDNL, RASAL3, NLGN4X, CRB1, NPTN, SERPIND1, RHAG, MSN, NPIPB15, ZSWIM6, HOGA1, SNX6, NAT8, RNF213, LDLR, PLCB4, FBXW7, ZDBF2, EPPK1, NPIPB3, RPS2, TBC1D24, GFOD1, MMP11, DPYSL3, VIPR2, SPSB3, DOCK2, WFS1, TTLL12, IFNL4, COQ9, ANK2, CFAP43, RPS18, SPTBN5, PIK3AP1, CD83, MAT2A, KRAS, NRXN1, PNLIPRP2, CDH10, KLHL18, RBMXL3, NPIPB5, CDX4, COL5A1, APC
Column: 12885_2025_14865_MOESM2_ESM.xlsx-Ad_II_5_FCCX-W-Gene

Paper: PMC12481737
